Paper: PMC12802187
Gene lists read by software from the paper's tables and supplementary files (Rummagene). Names were converted to human gene symbols, whatever the organism studied; row order is not kept.

Column: mbio.02547-25-s0001.pdf-6-DEGs_6_h_infection
Genes (14): ANGPT2, C5AR2, CMKLR1, CXCR2, F2RL1, FFAR4, LPAR6, OPRL1, ORAI1, P2RY1, P2RY11, P2RY2, P2RY8, PLCB2

Column: mbio.02547-25-s0001.pdf-6-C
Genes (10): ARHGAP11A, ARHGAP19, ARHGAP35, ARHGAP39, ARHGAP9, ARHGEF10, ARHGEF17, FGD4, FGD5, VAV3

Column: mbio.02547-25-s0001.pdf-7-pP
Genes (19): AHI1, ARID4A, ARID4B, ATOH8, ATRX, BMP2, BRD4, CAVIN4, CHD6, CHD7, DDIT3, DDX21, DOT1L, E2F7, EDN1, ETS2, FOSB, FOSL1, PPP1CB

Column: mbio.02547-25-s0001.pdf-7-ANGPT2_WA314_YopP
Genes (17): DDIT3, DUSP10, DUSP4, DUSP6, EFNA2, ERBB3, HSPA6, IL1RAP, JUN, MAP2K3, MAP3K4, MEF2C, NR4A1, PLA2G4C, RASGRP3, RRAS2, STK3

Column: mbio.02547-25-s0001.pdf-7-Unnamed_4
Genes (20): EGR1, GFI1, INSM1, KLF2, SALL4, SNAI3, TRERF1, ZBTB14, ZBTB7C, ZFP3, ZFP64, ZIK1, ZKSCAN4, ZNF132, ZNF17, ZNF181, ZNF2, ZNF215, ZNF219, ZNF229

Column: mbio.02547-25-s0001.pdf-9-ACOD1
Genes (23): AIM2, APOBEC3A, BCL2, CD40, DDX60, DDX60L, DHX58, DTX3L, EIF2AK2, GBP1, GBP2, GBP3, GBP5, GBP7, HERC5, IFI16, IFITM3, IFNG, IFNL1, IL6, IRF9, ISG20, NLRC5

Column: mbio.02547-25-s0001.pdf-9-Unnamed_3
Genes (22): AXL, ZNF48, ZNF485, ZNF486, ZNF530, ZNF564, ZNF57, ZNF576, ZNF577, ZNF584, ZNF589, ZNF599, ZNF607, ZNF641, ZNF652, ZNF682, ZNF737, ZNF74, ZNF827, ZNF835, ZNF837, ZNF852

Column: mbio.02547-25-s0001.pdf-10-WA314_YopM
Genes (37): AKT3, BCL2, CISH, CSF2, CSF3, HCN3, IFNG, IL12A, IL12B, IL15, IL15RA, IL19, IL23A, IL27, IL2RA, IL2RB, IL31RA, IL3RA, IL6, IL7, IL7R, JAK3, KCNS1, LIF, PANX2, PDGFA, PDGFB, PIM1, PTPN2, SOCS1, SOCS2, SOCS3, STAT2, STAT3, STAT4, STAT5A, TSLP

Column: mbio.02547-25-s0001.pdf-10-Unnamed_3
Genes (40): ACOD1, AXL, CASP1, CASP7, CD274, CD40, CD80, CDC73, CMPK2, CSF2, CXCL10, CXCL11, CXCL2, CXCL3, IL12B, IL1A, IL1B, IL36G, IL6, IRF8, JAK2, LBP, LITAF, NFKB1, NFKBIZ, RELA, SBNO2, SERPINE1, SRC, STAP1, TICAM1, TICAM2, TNF, TNFAIP3, TNIP1, TNIP2, TNIP3, WNT5A, ZC3H12A, ZFP36

Column: mbio.02547-25-s0001.pdf-11-Unnamed_0
Genes (11): CACNA1G, CCDC28B, DHRS13, F12, FZD4, GPR146, MYB, PLEKHH3, RASAL1, SAMD8, SOX12

Column: mbio.02547-25-s0001.pdf-11-Unnamed_5
Genes (27): ACSS1, AKAP1, AMIGO1, BRICD5, C21orf58, CCDC9B, CEBPA, CHAD, EEF2K, EEIG1, FAM90A1, FRAT1, INHBA, KDM2B, OPRL1, P2RY8, PANK1, PIK3IP1, PLCG1, PSRC1, RNASEL, RNF207, SAMD10, SEMA6C, SIRT4, SNAI3, TNFSF15

Column: mbio.02547-25-s0004.xlsx-Table_S5-Table_S5_vst_counts_and_clustering_for_1_5h_heatmap_from_RNA-seq
Genes (383): ABCA6, ABHD14A-ACY1, ACKR3, ACOD1, ADA, ADAD2, ADAMTS5, ADM, ADORA1, ADRB2, AMOTL2, ANKRD33B, ANKRD54, ARC, ARID5B, ARL10, ARL5B, ARMC5, ARRDC3, ASTL, ATF7IP2, ATOH8, B3GNT5, B4GALT1, BAMBI, BATF3, BCAS1, BCL2A1, BHLHE40, BIRC3, BMP2, BTG2, C11orf96, C21orf91, C2orf92, C4orf46, C5orf58, CAMK1G, CATSPERB, CCL1, CCL20, CCL3, CCL3L3, CCL4, CCL4L2, CCL5, CCNB1, CCR7, CCRL2, CD274, CD300E, CD40, CD44, CD70, CD80, CD83, CDX2, CFAP99, CFB, CFLAR, CH25H, CHRNA2, CITED4, CKB, CLCF1, CNMD, COMMD3-BMI1, CPOX, CREB5, CRLF2, CSF2, CSF3, CSRNP1, CXCL1, CXCL2, CXCL3, CXCL8, CXCR5, CYB5D1, CYP24A1, CYP7A1, CYP7B1, DCUN1D3, DDIT4, DENND5A, DHX58, DIMT1, DLX2, DNAAF1, DNAJB4, DPH1, DPP4, DUSP1, DUSP2, DUSP5, DUSP8, DYRK3, E2F7, EBLN2, EDN1, EFNA1, EGR4, EHD1, EML5, EREG, ERRFI1, ESPL1, ETS2, EXOG, F3, FAM180B, FAM241A, FCGR2A, FGF5, FOS, FOSB, FOSL2, FOXF1, FRMD7, FZD4, G0S2, GADD45A, GADD45B, GALNT3, GATA2, GATA6, GBP1, GBP2, GBP4, GCH1, GCNT2, GEM, GPR12, GPR132, GPR183, GPR31, GPR68, GPR84, GPRC5A, GRAMD1A, GUCY1A1, GXYLT2, H1-4, HCAR2, HCAR3, HEATR9, HERC5, HES1, HEY1, HHEX, HIP1R, HIVEP1, HOXB9, HPN, HSPA1A, HSPA6, HTD2, ICAM1, IDO1, IDO2, IER2, IER3, IER5L, IFIH1, IFIT1, IFIT2, IFIT3, IFNB1, IFNL1, IL10, IL12A, IL12B, IL18, IL1A, IL1B, IL1RN, IL20, IL23A, IL27, IL6, IL7, ILDR1, INHBA, INKA1, IRAK2, IRF1, IRF4, IRF8, ISG20, ITGB8, ITIH1, JUN, KBTBD6, KCNA3, KCNE5, KCNN1, KDM6B, KIRREL2, KLF2, KLF4, KLF5, KLF6, KLF7, KMO, KRT23, LAMA2, LARS2, LCN10, LIF, LMBRD1, LSMEM1, LTA, LY6K, LY75-CD302, MAFF, MAP3K4, MAP3K8, MCL1, MMP10, MSC, MTBP, MXD1, MYBPH, MYLIP, N4BP2L1, NAMPT, NBN, NCF1, NEMP1, NEURL3, NFIL3, NFKBIA, NFKBID, NFKBIZ, NIPAL4, NLRP3, NOCT, NPHS1, NPIPA3, NR1D1, NR4A2, NR4A3, OASL, OLR1, OSM, OSR2, OTUD1, PDE4B, PDE6H, PDGFB, PDSS1, PELI1, PFKFB3, PHLDA1, PI3, PIEZO2, PIH1D2, PIM1, PIM3, PINLYP, PKP2, PLA1A, PLEKHF2, PMAIP1, PNRC1, POPDC2, PPM1K, PPP1R15A, PPP1R15B, PRDM1, PRDM8, PROCA1, PSRC1, PSTPIP2, PTGER2, PTGER4, PTGS2, PTX3, PZP, RAB12, RAB33A, RADIL, RAI14, RANBP3L, RAPGEF2, RASGEF1B, RASL11A, RAX2, RBKS, RBM14-RBM4, RCAN1, RGS1, RHCG, RHEBL1, RHOB, RHOH, RIPOR3, RND1, RND3, RNF19B, RRAD, RUNX2, S1PR1, SAV1, SCN1B, SDC4, SELE, SERPINB2, SERPINB9, SERPINE1, SETD1A, SHF, SIAH2, SLAMF7, SLCO5A1, SLITRK5, SNX6, SOCS1, SOCS3, SOWAHD, SP9, STMN3, STX11, SUPV3L1, SYNPO2, TAGAP, TCHH, TEKTIP1, TFPI2, THAP2, TICRR, TIPARP, TJP2, TMEFF1, TMEM54, TMEM88, TNF, TNFAIP2, TNFAIP3, TNFAIP6, TNFAIP8, TNFSF15, TNFSF9, TNIP3, TRAF1, TRIB1, TRIP10, TSLP, TULP2, TWIST1, UCP2, UNC5C, UPB1, UPP1, URGCP-MRPS24, USP12, WTAP, XBP1, XIRP1, XYLT2, ZBED6, ZBTB10, ZBTB32, ZC3H12A, ZC3H12C, ZFP36, ZFX, ZKSCAN4, ZNF184, ZNF2, ZNF221, ZNF222, ZNF267, ZNF345, ZNF526, ZNF547, ZNF564, ZNF57, ZNF606, ZNF607, ZNF778, ZNF835, ZNF850

Column: mbio.02547-25-s0004.xlsx-Table_S5-Unnamed_1
Genes (383): ABCA6, ABHD14A-ACY1, ACKR3, ACOD1, ADA, ADAD2, ADAMTS5, ADM, ADORA1, ADRB2, AMOTL2, ANKRD33B, ANKRD54, ARC, ARID5B, ARL10, ARL5B, ARMC5, ARRDC3, ASTL, ATF7IP2, ATOH8, B3GNT5, B4GALT1, BAMBI, BATF3, BCAS1, BCL2A1, BHLHE40, BIRC3, BMP2, BTG2, C11orf96, C21orf91, C2orf92, C4orf46, C5orf58, CAMK1G, CATSPERB, CCL1, CCL20, CCL3, CCL3L1, CCL4, CCL4L2, CCL5, CCNB1, CCR7, CCRL2, CD274, CD300E, CD40, CD44, CD70, CD80, CD83, CDX2, CFAP99, CFB, CFLAR, CH25H, CHRNA2, CITED4, CKB, CLCF1, CNMD, COMMD3-BMI1, CPOX, CREB5, CRLF2, CSF2, CSF3, CSRNP1, CXCL1, CXCL2, CXCL3, CXCL8, CXCR5, CYB5D1, CYP24A1, CYP7A1, CYP7B1, DCUN1D3, DDIT4, DENND5A, DHX58, DIMT1, DLX2, DNAAF1, DNAJB4, DPH1, DPP4, DUSP1, DUSP2, DUSP5, DUSP8, DYRK3, E2F7, EBLN2, EDN1, EFNA1, EGR4, EHD1, EML5, EREG, ERRFI1, ESPL1, ETS2, EXOG, F3, FAM180B, FAM241A, FCGR2A, FGF5, FOS, FOSB, FOSL2, FOXF1, FRMD7, FZD4, G0S2, GADD45A, GADD45B, GALNT3, GATA2, GATA6, GBP1, GBP2, GBP4, GCH1, GCNT2, GEM, GPR12, GPR132, GPR183, GPR31, GPR68, GPR84, GPRC5A, GRAMD1A, GUCY1A1, GXYLT2, H1-4, HCAR2, HCAR3, HEATR9, HERC5, HES1, HEY1, HHEX, HIP1R, HIVEP1, HOXB9, HPN, HSPA1A, HSPA6, HTD2, ICAM1, IDO1, IDO2, IER2, IER3, IER5L, IFIH1, IFIT1, IFIT2, IFIT3, IFNB1, IFNL1, IL10, IL12A, IL12B, IL18, IL1A, IL1B, IL1RN, IL20, IL23A, IL27, IL6, IL7, ILDR1, INHBA, INKA1, IRAK2, IRF1, IRF4, IRF8, ISG20, ITGB8, ITIH1, JUN, KBTBD6, KCNA3, KCNE5, KCNN1, KDM6B, KIRREL2, KLF2, KLF4, KLF5, KLF6, KLF7, KMO, KRT23, LAMA2, LARS2, LCN10, LIF, LMBRD1, LSMEM1, LTA, LY6K, LY75-CD302, MAFF, MAP3K4, MAP3K8, MCL1, MMP10, MSC, MTBP, MXD1, MYBPH, MYLIP, N4BP2L1, NAMPT, NBN, NCF1, NEMP1, NEURL3, NFIL3, NFKBIA, NFKBID, NFKBIZ, NIPAL4, NLRP3, NOCT, NPHS1, NPIPA3, NR1D1, NR4A2, NR4A3, OASL, OLR1, OSM, OSR2, OTUD1, PDE4B, PDE6H, PDGFB, PDSS1, PELI1, PFKFB3, PHLDA1, PI3, PIEZO2, PIH1D2, PIM1, PIM3, PINLYP, PKP2, PLA1A, PLEKHF2, PMAIP1, PNRC1, POPDC2, PPM1K, PPP1R15A, PPP1R15B, PRDM1, PRDM8, PROCA1, PSRC1, PSTPIP2, PTGER2, PTGER4, PTGS2, PTX3, PZP, RAB12, RAB33A, RADIL, RAI14, RANBP3L, RAPGEF2, RASGEF1B, RASL11A, RAX2, RBKS, RBM14-RBM4, RCAN1, RGS1, RHCG, RHEBL1, RHOB, RHOH, RIPOR3, RND1, RND3, RNF19B, RRAD, RUNX2, S1PR1, SAV1, SCN1B, SDC4, SELE, SERPINB2, SERPINB9, SERPINE1, SETD1A, SHF, SIAH2, SLAMF7, SLCO5A1, SLITRK5, SNX6, SOCS1, SOCS3, SOWAHD, SP9, STMN3, STX11, SUPV3L1, SYNPO2, TAGAP, TCHH, TEKTIP1, TFPI2, THAP2, TICRR, TIPARP, TJP2, TMEFF1, TMEM54, TMEM88, TNF, TNFAIP2, TNFAIP3, TNFAIP6, TNFAIP8, TNFSF15, TNFSF9, TNIP3, TRAF1, TRIB1, TRIP10, TSLP, TULP2, TWIST1, UCP2, UNC5C, UPB1, UPP1, URGCP-MRPS24, USP12, WTAP, XBP1, XIRP1, XYLT2, ZBED6, ZBTB10, ZBTB32, ZC3H12A, ZC3H12C, ZFP36, ZFX, ZKSCAN4, ZNF184, ZNF2, ZNF221, ZNF222, ZNF267, ZNF345, ZNF526, ZNF547, ZNF564, ZNF57, ZNF606, ZNF607, ZNF778, ZNF835, ZNF850

Column: mbio.02547-25-s0004.xlsx-Table_S7-Table_S7_vst_counts_from_RNA-seq_from_YopP_YopM_YopQ_counterregulated_heatmap
Genes (172): ABTB2, ACOD1, ACSS1, ADAD2, ADAMTS4, ADM, ADRA1B, ADRB2, AKAP1, AMIGO1, AMOTL2, ANKRD1, ANKRD22, ANKRD63, ARTN, BAALC, BCL2L14, BRICD5, C11orf96, C21orf58, C2CD4A, C2CD4B, C3orf52, CACNA1G, CAMK1G, CATSPERB, CBARP, CCDC28B, CCDC9B, CCL18, CCL3, CCL3L3, CD40, CDC42EP2, CEBPA, CEMIP2, CFB, CHAD, CKB, CLCF1, CPXM1, CREB5, CSF2, CSF3, CSRP2, CXCL8, CYP21A2, DHRS13, DNAAF1, DUSP1, DUSP8, EDN1, EEF2K, EEIG1, EHD1, ELOVL7, EREG, ERFE, ETS1, F12, F5, FAM90A1, FCAMR, FERMT2, FGF5, FOSL2, FRAT1, FRMD7, FZD4, GBP1, GCGR, GCKR, GFPT2, GIMAP1-GIMAP5, GNRH2, GPR132, GPR146, GPRC5A, GRIK4, HAS1, HCAR2, HCAR3, HES1, IDO1, IER5L, IFI27, IFNB1, IFNG, IFNL1, IL10, IL12A, IL12B, IL1B, IL1RN, IL20, IL23A, IL27, IL2RA, IL6, IL7R, INHBA, ISG20, ITGB8, KBTBD7, KCNA3, KDM2B, KDM6B, KHDRBS3, LIF, LRFN5, LTA, LY6K, MAP1LC3A, MET, MMP10, MYB, NACAD, NAMPT, NAPSA, NEU4, NR4A3, OLIG1, OPRL1, P2RY8, PANK1, PCMTD2, PDCD1, PDK4, PIK3IP1, PLCG1, PLEKHH3, PPP1R27, PSRC1, PTGS2, PTX3, RANBP3L, RASAL1, RHCG, RHOH, RNASEL, RND3, RNF19B, RNF207, RRAD, RSAD2, SAMD10, SAMD8, SBK3, SEMA6C, SERPINB9, SERPINE2, SIRT4, SLAMF1, SLC1A2, SLC38A5, SNAI1, SNAI3, SOCS2, SOCS3, SOWAHD, SOX12, STRIP2, SYNPO2, TFPI2, TMEM54, TNFSF15, TNFSF9, TSLP, WNT1, XIRP1, ZFP36, ZNF287

Column: mbio.02547-25-s0004.xlsx-Table_S7-Unnamed_1
Genes (172): ABTB2, ACOD1, ACSS1, ADAD2, ADAMTS4, ADM, ADRA1B, ADRB2, AKAP1, AMIGO1, AMOTL2, ANKRD1, ANKRD22, ANKRD63, ARTN, BAALC, BCL2L14, BRICD5, C11orf96, C21orf58, C2CD4A, C2CD4B, C3orf52, CACNA1G, CAMK1G, CATSPERB, CBARP, CCDC28B, CCDC9B, CCL18, CCL3, CCL3L1, CD40, CDC42EP2, CEBPA, CEMIP2, CFB, CHAD, CKB, CLCF1, CPXM1, CREB5, CSF2, CSF3, CSRP2, CXCL8, CYP21A2, DHRS13, DNAAF1, DUSP1, DUSP8, EDN1, EEF2K, EEIG1, EHD1, ELOVL7, EREG, ERFE, ETS1, F12, F5, FAM90A1, FCAMR, FERMT2, FGF5, FOSL2, FRAT1, FRMD7, FZD4, GBP1, GCGR, GCKR, GFPT2, GIMAP1-GIMAP5, GNRH2, GPR132, GPR146, GPRC5A, GRIK4, HAS1, HCAR2, HCAR3, HES1, IDO1, IER5L, IFI27, IFNB1, IFNG, IFNL1, IL10, IL12A, IL12B, IL1B, IL1RN, IL20, IL23A, IL27, IL2RA, IL6, IL7R, INHBA, ISG20, ITGB8, KBTBD7, KCNA3, KDM2B, KDM6B, KHDRBS3, LIF, LRFN5, LTA, LY6K, MAP1LC3A, MET, MMP10, MYB, NACAD, NAMPT, NAPSA, NEU4, NR4A3, OLIG1, OPRL1, P2RY8, PANK1, PCMTD2, PDCD1, PDK4, PIK3IP1, PLCG1, PLEKHH3, PPP1R27, PSRC1, PTGS2, PTX3, RANBP3L, RASAL1, RHCG, RHOH, RNASEL, RND3, RNF19B, RNF207, RRAD, RSAD2, SAMD10, SAMD8, SBK3, SEMA6C, SERPINB9, SERPINE2, SIRT4, SLAMF1, SLC1A2, SLC38A5, SNAI1, SNAI3, SOCS2, SOCS3, SOWAHD, SOX12, STRIP2, SYNPO2, TFPI2, TMEM54, TNFSF15, TNFSF9, TSLP, WNT1, XIRP1, ZFP36, ZNF287
